Gene lists read by software from the paper's tables and supplementary files (Rummagene). Names were converted to human gene symbols, whatever the organism studied; row order is not kept.

Genes (8): IL18, CXCL10, IL10, CCL2, IL17A, IL27, IL6, MPO
Column: medscimonit-24-5713.nxml--Unnamed_0
Caption: with most of the detected cytokines, which are actually classical markers for systemic inflammation (**Table 2**)  Correlation of extracellular histones with various variablesrLDHMPOS100A8/A9IL-1βIL-6IL-10IL-17AIL-18IL-21IL-27IP-10IFN-γMCP-1

Paper: PMC6108273
